Source: Rummagene, which extracts columns of genes from supplementary tables. Genes are given as human symbols even where the study used another organism, and not in the table's order.

Genes (140): ABHD17A, ADNP, AGAP4, AGTPBP1, ANAPC1, ANK3, ANKRD46, AP1AR, AREL1, ATP11B, ATP2B1, ATP6V1C1, B4GALT6, BCL11B, BRINP1, BZW1, CACNA1G, CACNA1I, CACNB3, CCDC149, CDK11A, CELSR3, CHGB, COPG1, COPS8, COX6A1, COX8A, CSDC2, CSNK1G2, CSPG5, CTSS, CUL3, DAB1, DCAF12L1, DGKD, DLG3, DLGAP4, DOP1B, DOT1L, DROSHA, EIF4E, EIF4H, EML5, ENTR1, FAM120A, FNBP1L, GAPVD1, GOLGA4, GOLGA6L4, GOLGA8J, GOLGA8M, GOLGA8R, GPAM, GPD1, GRAMD1B, GSTM3, HERC3, HPCA, HSPA5, IDH3A, IPO4, JCAD, KCMF1, KCNAB1, KCND2, KLF9, KLHL13, LUZP2, MAP9, MARK1, MT1H, MVB12B, NCKAP1, NMT2, NOL6, NOMO1, NPTN, NSD1, OPA3, PCDHA8, PCLO, PCNX1, PDE1A, PDHA1, PDIA3, PHC1, PITPNB, PLCXD2, PPM1L, PRKCG, PSMC2, PSMD7, RAB2A, RABL6, RASD2, RGS7BP, RIMS1, RRAGD, RYR2, SCHIP1, SCN2B, SEL1L, SETD7, SFR1, SGIP1, SLC20A1, SLC2A13, SMDT1, SORBS2, SPEG, SPOP, SPRED1, SRC, ST3GAL2, STK16, SUDS3, SUSD4, SWI5, TBC1D30, TECR, TENM4, TET2, TMEM106B, TMEM59, TNFRSF19, TRAK2, TRIM37, TRIM44, TSPAN2, TSPOAP1, TUBB, UBL3, USP19, VGF, VPS41, WSCD1, WWC1, ZCCHC12, ZFHX2, ZNF76
Column: 12859_2019_2745_MOESM9_ESM.xlsx-Median_method-Ensembl_Gene_ID
Caption: out which genes are associated with evolution or illness. There are 48 of 123 (3**9**)  The details for 140 and 123 differentially expressed orthologous transcripts detected by the Median and the SCBN method respectively. (XLSX 24 KB)

Genes (116): AGT, AHNAK, AHRR, ANO5, APLP1, APOL2, ARFGAP2, ATP5F1A, ATP5PD, ATPAF1, C1orf115, C2orf72, CAPNS1, CARNS1, CD59, CDKN1B, CDKN2D, CES2, CES4A, CHGA, CLDND1, CNTN2, COL5A3, COX5B, CTSF, DBNDD2, DEGS1, DGLUCY, DHCR24, DMTF1, DNAJA4, DPYSL3, DSTN, EPHB6, ERMN, ETNPPL, FEM1A, FOXH1, GALNT17, GASK1B, GLUL, GOLM1, GP1BB, GPD1L, GPRC5B, HADHB, HIPK2, HNRNPH2, HPCAL1, HSPB8, IQCJ, ITPK1, KCNN1, KCNS1, KLHDC3, LTAP1, LYNX1, MAGED2, MARCKSL1, MRPL51, MT3, MYL6B, NACA, NDUFA13, NDUFB11, NIM1K, OPTN, PAQR6, PARK7, PFKFB3, PIK3R1, PLA2G4C, PLEKHH1, PLEKHM2, PMP2, POLR2L, PPDPF, PPL, PRKCZ, PYURF, RAB11B, RAB5B, RASD1, RASSF4, RBPJ, RPL36, RPL36AL, RPS12, RTL8C, RUSF1, SARS1, SCRN1, SEPTIN2, SERPINI1, SET, SKIC3, SOD1, SPOP, SPRYD3, SRSF5, STAG3, STX1B, TAF7, TMEM181, TMEM245, TMEM268, TMEM59L, TOM1, TOMM20, TPD52, TPGS2, UBA52, UBE2V1, VDAC3, VIM, XRCC6
Column: 12859_2019_2745_MOESM9_ESM.xlsx-SCBN_method-Ensembl_Gene_ID

Genes (143): ABCE1, ACTA1, ACTA2, ACTB, ACTR1A, AGO1, AHCYL1, AP1S1, AP3S1, ARF1, ARF5, ARF6, ARL8B, ATAD1, B3GALT1, BCAS2, BLCAP, C6orf62, CABP7, CDC42, CKS1B, CNIH1, CNIH2, CPLX2, DCAF7, DYNLL1, EIF1AX, EIF1B, EIF4A1, ENY2, ETF1, FAM78B, GABARAP, GABARAPL2, GNB1, GNB2, GNG5, GPR85, H2AZ1, H2AZ2, HAND2, HNRNPK, HPCA, HRAS, ILF2, LIN7C, LMO4, LSM3, LSM8, MAGOH, MARCHF5, MOB4, MYL12B, NCALD, NCS1, NOP10, NR2F2, NRARP, NUTF2, OTP, PBX1, PCBP1, PHB2, PHF5A, PHOX2B, POLR2G, POLR2I, POLR2L, PPP2CB, PPP4C, PSMC1, PSMC5, PSMD14, PTP4A2, RAB11A, RAB14, RAB1A, RAB30, RAC3, RAP1A, RAP2B, RAP2C, RBBP4, RBM22, RHOB, RHOG, RMND5A, RND3, RNPS1, ROMO1, RPL15, RPL23, RPS11, RPS12, RPS14, RPS16, RPS23, RPS25, RPS4X, RRAS2, SEC61A2, SERP1, SERP2, SF3B1, SF3B6, SMAD3, SMU1, SNAP25, SNRPD1, SNRPF, SPOP, SPPL3, SRSF10, SSBP3, STX1B, SUPT4H1, TAF13, TBPL1, TIMM10, TMEM258, TRA2B, TSPAN5, TUBA4A, TUBB, TUBB2A, TUBB2B, TUBB4B, TWIST2, UBE2A, UBE2D1, UBE2E3, UBE2G1, UBE2K, USP46, VCP, VSNL1, YPEL2, YPEL5, YWHAG, ZC4H2, ZMAT2, ZMYND19, ZNF664
Column: 12859_2019_2745_MOESM7_ESM.csv--Gene_stable_ID
Caption: most conserved orthologous transcripts between human and mouse and list them in Additional file **7**  143 most conserved orthologous transcripts between human and mouse and orthology quality-controls criterion. (CSV 9 KB)

Paper: PMC6441199
